Paper: PMC11382827
Source: Rummagene, which extracts columns of genes from supplementary tables. Genes are given as human symbols even where the study used another organism, and not in the table's order.

Column: po-8-e2400191.nxml-TABLE_A2-Unnamed_7
Genes (9): SMARCA4, BCORL1, KMT2C, FAT1, PBRM1, APC, BAP1, PIK3CA, ARID1A

Column: po-8-e2400191.nxml-TABLE_A2-Unnamed_14
Genes (9): NF1, FAT1, ATR, SMARCA4, DICER1, KDM5A, AKT3, RANBP2, MTOR

Column: po-8-e2400191.nxml-TABLE_A2-Unnamed_15
Genes (9): BCORL1, GLI1, ATM, KEAP1, SMAD4, FANCD2, NF1, PRDM1, KMT2C

Column: po-8-e2400191.nxml-TABLE_A2-Unnamed_16
Genes (9): SPEN, RANBP2, ARID1A, KMT2D, ATRX, CIC, RB1, IDH1, NF1
